Paper: PMC4441360
Source: Rummagene, which extracts columns of genes from supplementary tables. Genes are given as human symbols even where the study used another organism, and not in the table's order.

Column: pone.0128159.s002.docx-0-Table_S1_Genes_validated_as_having_a_survival_role_in_MHCC97-H_KD_HCC_cell_line
Caption: to a scrambled siRNA control. Eight siRNA targets met these criteria (Fig 1B and **S1 Table**)  Genes validated as having a survival role in MHCC97-H KD HCC cell line.(DOCX)  Click here for additional data file
Genes (7): ATM, BMPR2, CLK4, EGFR, HIPK2, LYN, PFKM
